Paper: PMC10523639
Gene lists read by software from the paper's tables and supplementary files (Rummagene). Names were converted to human gene symbols, whatever the organism studied; row order is not kept.

Column: 12906_2023_4174_MOESM1_ESM.xlsx-Sheet1-Gene
Caption: Expression data for 3**1**  Additional file 1: Supplementary Table 1. Genes in WGCNA color modules related to the prognosis of GBM patients
Genes (235): MXRA5, CFAP141, PLEKHN1, MYH13, COL5A2, PRR32, FBN2, MMP11, AQP1, C6orf118, IGSF5, CFAP74, MASP1, TSPAN12, CIMAP3, F2RL3, COL14A1, CAPN6, OR51E1, BCAN, EVA1A, CD248, PAH, TAGLN, F2RL2, RUNX1, TBX15, FAP, POU3F4, ARL14EPL, IGF2BP2, COL1A2, PRR33, BPIFB4, COL24A1, BEST3, WDR38, HES2, HAS2, MMP14, KCNE4, CELSR1, PLEKHG2, FLNA, MFAP2, BMP1, LRRC71, MMP2, FCN3, CTHRC1, GPX8, COL4A2, PPP1R1C, VXN, DYNLT5, FAM20A, MMP13, DNAH11, BNC2, PPP1R3B, ECM2, ESM1, DTHD1, ASCL1, ANKRD53, LRGUK, TMEM45A, CATIP, ANTXR2, FOLR1, SNCAIP, IGFBP4, TGFBI, CHST9, EDNRA, LRRC18, AGBL2, ANPEP, ITGA5, ITGB3, TEKT1, PCDHB1, COL1A1, ITGA1, CER1, PRRX1, COL4A1, FMO1, ANKUB1, RIPOR3, MARVELD1, LAMB1, CILP, OLFML1, PHEX, COL5A1, LOXL1, ERICH3, BFSP1, ADAMTS16, GABRR1, HAPLN3, RIBC1, DMP1, OLFML2B, MNS1, COXFA4L2, ASPN, HMCN1, NHSL2, PXDN, EPCIP, SERINC2, FBLIM1, MSTN, NRG4, CDHR4, COL6A2, AKNAD1, ADIG, NR5A2, CEP126, HOXB9, COL6A3, SELE, LAMC1, NID1, FOXJ1, COL22A1, FNDC3B, COL8A1, CYGB, EGFLAM, CFAP107, MTTP, ACTA2, RND1, COL28A1, HTRA3, SPON2, C7orf57, MYOF, TGM5, SERPINH1, CFAP96, ITGA4, SNAI2, FZD2, HMGA2, CD276, PPL, CFAP300, ADAMTS15, ADAMTS7, HSPG2, SDC1, SLC47A2, PLAU, ADAMTS12, POSTN, COL6A1, FKBP7, CFAP45, STON1, CIBAR2, LOXL2, NID2, CCN4, NIBAN1, PRSS23, UCN2, HS3ST3A1, TGFB1I1, SUSD2, CALD1, CFAP144, BPI, PCOLCE2, EBF2, BGN, PDIA5, NOX4, TBX2, ACTG2, CNN2, STK33, KIRREL1, ZNF474, LRRC46, EMILIN1, PDLIM1, GALNT5, COL15A1, RNASE10, ENPEP, STOML3, ADAM12, DNAI3, ELK3, PCOLCE, MMP1, PHLDA2, TEX26, DNAAF3, RAB27A, LRRC15, TENT5B, ADGRD2, FSTL1, MYOM2, LOXL4, EXOC3L2, MMP9, C1QTNF6, FN1, XPNPEP2, PLVAP, BAIAP3, ZMYND10, HOATZ, SH3BP5, PXDNL, DCLK3, CD93, SLC16A4, IGF2BP1, LUM, PTPRZ1, LOXL3, NMB, PABPC3, TMEM255A, DNALI1, LAMA4, CFAP77

Column: 12906_2023_Article_4174.nxml--Gene_symbol; 12906_2023_Article_4174.nxml--Target
Caption: that there are good binding effects between the target proteins and active ingredients (Table **3**)  The molecular docking resultsMMP1MMP2MMP9PLAUSELE
Genes (5): MMP2, PLAU, MMP1, MMP9, SELE

Column: 12906_2023_4174_MOESM3_ESM.xlsx-Sheet1-Gene_symbol
Caption: As shown in Fig. **3**  Additional file 3: Supplementary Table 3. YQQYJDF targets in the treatment of GBM
Genes (73): MTTP, ADRA1B, BIRC5, MAPK10, PPP3CA, PLAU, E2F2, KCNH5, SLPI, GABRA1, ADRA2C, VEGFA, CDK4, PRKCB, PTGER3, CXCL11, PGR, SCN5A, VCAM1, PTGS1, TOP2A, GRIA2, CHRNA2, CYP1A1, ADRB1, SLC2A4, CHRM2, HMOX1, OPRM1, MYC, CHRM3, DRD1, RUNX1T1, PCOLCE, CHEK1, NCF1, GABRA6, CALM1, CDK1, GABRA3, NUF2, PCNA, SELE, CYP19A1, GABRA5, EGFR, CHRM5, GOT1, AR, CAV1, F7, CHRM1, GABRA2, MMP1, CHEK2, IGFBP3, OPRD1, HTR3A, IL10, CCNA2, CHRM4, CCNB1, MMP2, CDKN2A, CXCL10, HAS2, HTR2A, HTR2C, DPP4, SPP1, KCNMA1, SERPINE1, MMP9
